Paper: PMC7436983
Gene lists read by software from the paper's tables and supplementary files (Rummagene). Names were converted to human gene symbols, whatever the organism studied; row order is not kept.

Column: 12879_2020_Article_5335.nxml--Gene
Caption: criteria MCODE (scores > 10, degree > 20, neighborhood connectivity > 10) in Table **3**  The functions of 14 hub genesCD163TLR5IFIT1IFIT2CCR7CXCR3TLR1FCGR2ACD19IFIH1IFI44LTLR8IFI44TLR2
Genes (14): CCR7, CD163, CD19, CXCR3, FCGR2A, IFI44, IFI44L, IFIH1, IFIT1, IFIT2, TLR1, TLR2, TLR5, TLR8
